Paper: PMC12282793
Gene lists read by software from the paper's tables and supplementary files (Rummagene). Names were converted to human gene symbols, whatever the organism studied; row order is not kept.

Column: medi-104-e43404.nxml-Table_1-Gene_names
Genes (84): MMP9, BCL2L1, CTSK, PABPC1, TNFRSF1A, MMP7, CTSL, MTNR1B, ADAM17, PIK3CA, BCL2, TSPO, BAD, ATF3, CDK1, TRPC3, KCNA5, CYP3A4, CTSB, TRPV1, MEN1, GRM2, PRKCD, MAPK14, CAPN1, PDE4B, VCP, PTGDR2, CCNE1, SLC2A3, SCN2A, AR, AGTR1, TRPA1, IL10, ACE, PDE4A, APP, CRHR1, PTGFR, CASP3, GPBAR1, CDK4, SLC2A1, MYOD1, SLC2A2, MAPK8, CCND1, ELANE, PRKCA, CA2, PTGES, ABL1, PTPN2, GRM5, ADORA1, SCARB1, CMA1, PPARA, MMP2, TRPV4, SLC6A9, PLA2G4A, ADORA2A, CDK2, BCL2A1, MCL1, CDK5, FKBP1A, CCND2, TDO2, GABRB3, PDE10A, TERT, BCL2L2, PTGER1, CCND3, CCNB1, SCN10A, PPARG, PTPN1, TACR3, KCNN4, IDO1

Column: medi-104-e43404.nxml-Table_2-Gene_names
Genes (19): PIK3CA, PPARA, MCL1, CCND1, PRKCA, BCL2L1, APP, MMP2, CASP3, IL10, AR, MAPK8, MMP9, PPARG, MAPK14, TNFRSF1A, CDK4, BCL2, ABL1

Column: medi-104-e43404.nxml-Table_3-Gene_names
Genes (6): PPARG, CCND1, CASP3, BCL2L1, BCL2, MMP9
